Paper: PMC6879806 (part 3 of 3)
Source: Rummagene, which extracts columns of genes from supplementary tables. Genes are given as human symbols even where the study used another organism, and not in the table's order.

Column: NIHMS1527720-supplement-Sup_Table_7.xlsx-RRBP1_irCLIP-Gene_Name_-_NI
Caption: related to membrane-bound and secreted proteins known to be highly expressed in hepatic cells (**Supplementary Table 7**)
Genes (2325): A1BG, A1CF, A2M, AARS1, AARSD1, ABCA1, ABCA7, ABCB4, ABCB6, ABCC2, ABCD3, ABCF3, ABCG8, ABHD12, ABHD2, ABHD3, ABI2, ABTB1, ACAA1, ACAP3, ACIN1, ACLY, ACSL3, ACSL4, ACSM6, ACTB, ACTG1, ACTL10, ACTN1, ACTR2, ACVR2A, ADAM17, ADAM30, ADAM32, ADAM9, ADAT2, ADCY5, ADGRG6, ADGRL2, ADGRL4, ADH5, ADISSP, ADM5, ADRA1B, ADRM1, AEBP2, AFDN, AFF1, AFP, AGA, AGAP3, AGBL5, AGO3, AGR2, AGRN, AGT, AHCY, AHI1, AHRR, AHSG, AIG1, AKAP1, AKAP12, AKAP13, AKAP8L, AKIRIN1, AKIRIN2, ALB, ALCAM, ALDH18A1, ALDH1A1, ALDH2, ALDH4A1, ALDOA, ALDOC, ALG10B, ALG12, ALG2, ALG8, ALOX15, ALX3, AMBP, AMDHD2, AMFR, AMH, AMN, AMPD2, AMZ1, ANAPC11, ANAPC7, ANKLE1, ANKRD13D, ANKRD17, ANKRD26, ANKRD39, ANKRD61, ANO6, ANO8, ANP32A, ANP32B, ANP32E, ANXA2, ANXA3, ANXA5, AOC2, AP1M1, AP2B1, AP2M1, AP4S1, APEH, APEX1, APH1A, APLP2, APMAP, APOA1, APOA2, APOB, APOC1, APOC2, APOE, APOH, APP, APRT, AQP3, ARF6, ARFGAP1, ARFRP1, ARHGAP36, ARHGAP5, ARHGDIA, ARHGEF1, ARHGEF10L, ARHGEF39, ARID1A, ARID3A, ARIH1, ARL4C, ARL6IP1, ARL6IP4, ARMC7, ARMC9, ARRDC2, ARSB, ARSD, ARSL, ASAH1, ASB3, ASGR1, ASGR2, ASIP, ASNS, ASPH, ASPNAT, ASXL2, ATAD3B, ATG3, ATIC, ATL3, ATN1, ATOSA, ATP13A1, ATP13A2, ATP1A1, ATP1B1, ATP1B3, ATP2A1, ATP2A2, ATP2B1, ATP2B2, ATP5F1A, ATP5F1B, ATP5F1C, ATP5F1E, ATP5MC1, ATP5MC2, ATP5MC3, ATP5ME, ATP5MF, ATP5MG, ATP5PB, ATP5PD, ATP5PF, ATP5PO, ATP6AP1, ATP6AP2, ATP6V0B, ATRAID, ATRN, ATXN10, ATXN2, ATXN2L, ATXN7L3, ATXN7L3B, AVPI1, AXDND1, B3GALT6, B3GAT3, B3GNT8, B4GALT2, B4GALT4, B4GAT1, BAIAP2L2, BAZ2A, BBS1, BCAM, BCAN, BCAP31, BCAR1, BCAR3, BCAT2, BCL2L12, BEX3, BHMT2, BIRC2, BKGD, BLMH, BLTP2, BMAL2, BMP2, BOD1, BPNT2, BRAT1, BRD3, BRDT, BRI3, BRINP1, BRMS1, BRWD1, BRWD3, BSCL2, BSG, BTBD19, BTD, BTF3, BUB3, BUD31, BZW1, C12orf57, C17orf107, C18orf21, C1QL4, C1QTNF12, C1orf115, C20orf204, C2orf42, C2orf68, C3, C3orf22, C5, C6orf62, C9orf43, CABP7, CACNA2D1, CACYBP, CAD, CALCRL, CALM3, CALR, CALU, CAMK1, CAMK2N1, CAND1, CAPG, CAPNS1, CAPS, CAPZA2, CASP8, CBX3, CBX4, CBX5, CBX8, CCAR2, CCDC13, CCDC154, CCDC157, CCDC17, CCDC28B, CCDC34, CCDC47, CCDC70, CCDC86, CCDC97, CCN1, CCN2, CCND1, CCNI, CCNP, CCR4, CCS, CCT2, CCT4, CCT5, CCT7, CCT8, CD101, CD151, CD164, CD24, CD276, CD320, CD37, CD46, CD58, CD63, CD74, CD8A, CDC20, CDC34, CDC42, CDC42BPG, CDC42EP1, CDC50A, CDC7, CDCA7, CDH17, CDH18, CDH2, CDH23, CDH24, CDK1, CDK10, CDK12, CDK16, CDK2AP2, CDK4, CDK5R1, CDK5RAP3, CDKL2, CDKN1B, CDKN2D, CDNF, CDS2, CDT1, CDV3, CDX2, CEACAM16, CEACAM19, CEBPA, CEBPD, CELF5, CELF6, CELSR1, CELSR2, CEMIP2, CENPS-CORT, CENPX, CEP170B, CEP192, CEP68, CERS1, CERS2, CERS6, CFAP141, CFAP410, CFAP92, CFL1, CH25H, CHAD, CHADL, CHAF1A, CHCHD2, CHCHD5, CHD4, CHEK1, CHERP, CHID1, CHKA, CHKB, CHPF, CHPF2, CHPT1, CHRNB2, CHST12, CHST13, CHTF18, CHTF8, CIAO1, CILP2, CIRBP, CITED2, CKAP4, CKB, CKS2, CLCN3, CLCN5, CLCN7, CLDN1, CLDN15, CLDN19, CLDN6, CLEC18B, CLEC2L, CLGN, CLIC3, CLIP2, CLK1, CLK3, CLN3, CLP1, CLPTM1, CLSTN3, CLTA, CLTC, CMPK1, CMTM6, CNFN, CNIH1, CNIH2, CNIH4, CNKSR3, CNN3, CNNM2, CNNM3, CNOT12, CNPY2, CNTNAP2, COA6, COASY, COCH, COL14A1, COL2A1, COL5A2, COL6A1, COL9A2, COLGALT1, COPA, COPB1, COPB2, COPG1, COQ10A, COQ8A, CORO1B, CORO6, COX4I1, COX4I2, COX5A, COX5B, COX6A1, COX6B1, COX6C, COX7A1, COX7A2, COX7A2L, COX7C, COX8A, COXFA4, CPAP, CPD, CPLX1, CPLX4, CPN1, CPNE1, CPNE9, CPQ, CPSF4, CPSF7, CPT1B, CRAT, CREB3, CREB3L2, CRIM1, CRIP2, CRLF2, CRTAP, CRTC2, CRYBA1, CSAD, CSDE1, CSE1L, CSF3, CSK, CSNK1G2, CST3, CST7, CSTB, CTBP1, CTDSP2, CTNNA1, CTNNB1, CTNND1, CTSB, CTSC, CTSD, CTSF, CTSV, CTSZ, CTTN, CX3CL1, CXADR, CXCL5, CXCR5, CXXC5, CYB561A3, CYBA, CYBC1, CYC1, CYP51A1, CYTH2, D2HGDH, DAB2IP, DAD1, DAGLB, DALRD3, DAPK3, DAZAP1, DAZAP2, DBI, DBN1, DCAF7, DCBLD2, DCTN1, DCUN1D4, DDB1, DDOST, DDX10, DDX17, DDX39A, DDX3X, DDX5, DDX54, DDX55, DEF8, DEGS1, DENND4A, DERA, DESI1, DGKQ, DHCR24, DHCR7, DHRS7, DHRS9, DHX15, DHX34, DHX37, DHX9, DKK1, DLD, DLGAP4, DMPK, DNAH9, DNAJA1, DNAJB11, DNAJB14, DNAJC13, DNAJC21, DNAJC6, DNASE2, DNM2, DNMBP, DOCK3, DONSON, DOT1L, DPAGT1, DPM1, DPM3, DPP4, DPP7, DPP9, DPYSL2, DRC9, DSE, DSTN, DTX3, DUSP9, DVL1, DVL3, DYNC1H1, DYNC2I2, DYNLL2, E2F1, EAF1, EBP, ECE1, ECHDC2, ECPAS, EDC4, EDEM1, EDEM3, EDF1, EEF1G, EEF2, EGFR, EHD2, EID3, EIF1, EIF1AX, EIF3B, EIF3D, EIF3G, EIF4A1, EIF4G1, EIF4G2, EIF4G3, EIF5A, EIF5AL1, EIF5B, EIF6, ELL, ELOB, ELOVL7, ELP1, EMC1, EMC7, EME1, EMG1, EML3, EML6, ENAH, ENGASE, ENO1, ENPP2, ENSA, ENTR1, EP300, EPHA2, EPHA6, EPHB4, EPHX1, EPHX3, EPN1, EPRS1, EPS8L2, ERAS, ERBB2, ERBB3, ERC1, ERCC2, ERF, ERG28, ERGIC3, ERH, ERLIN1, ERMP1, ERP29, ERP44, ERRFI1, ESD, ESF1, ESYT1, ETFA, ETNK1, ETV4, ETV5, EVA1B, EVI5, EXOC3L4, EXOSC6, F11R, F2, F5, F7, FAAP100, FABP1, FADS2, FAM131A, FAM161A, FAM170A, FAM171B, FAM184A, FAM193B, FAM219B, FAM25A, FANCA, FANCD2OS, FANCF, FARP2, FASN, FASTK, FBLN1, FBXO41, FBXW9, FCER1G, FCGR3A, FDFT1, FDPS, FDX2, FEN1, FERMT3, FES, FGA, FGB, FGF10, FGFBP2, FGFR3, FGFR4, FGG, FH, FIGNL2, FITM2, FKBP11, FKBP4, FKBP8, FLNA, FLOT2, FLRT3, FMC1, FMNL2, FN1, FNDC3B, FOXA1, FOXA2, FOXE3, FRAS1, FRZB, FSAF1, FSCB, FSCN1, FSTL3, FTH1, FTL, FUCA2, FUOM, FURIN, FUS, FZD5, FZD7, G3BP2, G6PC3, GAA, GABPA, GAK, GAL, GALC, GALE, GALNT1, GALNT2, GALP, GALT, GAMT, GANAB, GAPDH, GAREM2, GAS2L1, GAS2L3, GATD1, GBA3, GBE1, GBP2, GBX2, GC, GCAT, GCN1, GCNT1, GDI1, GDI2, GET4, GFRA4, GGA3, GGCX, GGH, GGT1, GGT7, GHITM, GHRH, GHRL, GIGYF1, GINS2, GJA1, GJB1, GJD3, GLDC, GLMP, GLO1, GLS, GLTPD2, GLUD1, GLUD2, GLUL, GMCL1, GMIP, GNA12, GNA15, GNAI2, GNAS, GNB1, GNB2, GNMT, GNPTG, GNS, GOLGA3, GOLGA4, GOLM1, GOSR1, GOT1, GPAA1, GPAM, GPBAR1, GPC3, GPC4, GPC6, GPD1, GPRC5C, GPS1, GPS2, GPX1, GPX4, GRAMD1C, GRAMD2A, GRIN3B, GRINA, GRIP2, GRIPAP1, GRK2, GRM2, GRN, GSDMB, GSE1, GSK3A, GSN, GSTA4, GSTP1, GTF2E2, GTF3C1, GTPBP3, GUSB, GYS1, GZMM, H1-1, H1-2, H1-4, H1-5, H2AC11, H2AC12, H2AC17, H2AC20, H2AC4, H2AC6, H2AC7, H2AC8, H2AX, H2AZ1, H2AZ2, H2BC12, H2BC17, H2BC18, H2BC21, H2BC5, H3-3B, H3C10, H3C11, H3C2, H3C3, H3C7, H4C1, H4C16, H4C2, H4C3, H4C4, H4C5, H4C8, H6PD, HACD2, HACD3, HACL2, HAMP, HAP1, HAPLN3, HAVCR1, HAX1, HBS1L, HCFC1, HCN2, HDAC10, HDAC6, HDDC2, HDGF, HDLBP, HEATR5A, HECTD1, HELLS, HEXB, HEXIM1, HGD, HIF1AN, HINT1, HIPK2, HIRIP3, HLA-A, HM13, HMCES, HMGA2, HMGB2, HMGCR, HMGCS1, HMGCS2, HMGN2, HNF4A, HNMT, HNRNPA0, HNRNPA1, HNRNPA2B1, HNRNPAB, HNRNPC, HNRNPD, HNRNPDL, HNRNPF, HNRNPH1, HNRNPK, HNRNPM, HNRNPU, HNRNPUL1, HP1BP3, HPX, HRC, HS2ST1, HSBP1, HSBP1L1, HSD17B10, HSD17B11, HSD17B12, HSD17B2, HSD17B3, HSD17B4, HSF4, HSP90AA1, HSP90AB1, HSPA13, HSPA4, HSPA5, HSPA8, HSPA9, HSPB1, HSPD1, HSPG2, HTRA2, HUWE1, ICAM1, ICAM3, ICAM4, ICMT, ID1, IDE, IDH1, IDH2, IDI1, IER2, IER5L, IFI30, IFITM10, IFRD2, IFT20, IGF1R, IGF2, IGF2BP1, IGF2BP3, IGFBP2, IGSF1, IGSF8, IL17C, IL17F, IL17RB, IL17RC, IL34, IL4I1, ILF2, IMMP1L, IMPA2, IMPDH2, INCENP, INPP5E, INSIG1, INTS1, INTS11, INTS14, INTS6, IPO4, IPO5, IQSEC1, IRAK1, IRF2BP2, IRF5, IRGQ, IRS1, ISY1, ITFG2, ITGA5, ITGA6, ITGAV, ITGB1, ITGB1BP2, ITIH2, ITM2B, ITM2C, ITPA, IZUMO4, JAG1, JAGN1, JMJD8, JUN, JUND, KARS1, KAT6B, KCND1, KCNE5, KCNH1, KCNH8, KCTD10, KCTD2, KDELR1, KDELR2, KDELR3, KDF1, KDM1A, KDM2A, KDM4A, KDM5C, KDM6A, KEAP1, KHDRBS1, KIAA1614, KIAA2013, KIDINS220, KIF12, KIF1B, KIF1C, KIF22, KIF5B, KIF7, KIN, KLB, KLC2, KLC3, KLF15, KLF2, KLHDC4, KLHL11, KLHL12, KLHL17, KLHL20, KLHL22, KLRC1, KMT2A, KMT2B, KMT2D, KMT2E, KMT5C, KNG1, KPNA2, KPNB1, KRABD2, KRT18, KRT8, KRTCAP2, KTI12, KTN1, L3MBTL4, LAG3, LAMB1, LAMB2, LAMB4, LAMC1, LAMC2, LAMP1, LAMP2, LAP3, LAPTM4A, LAPTM4B, LARP1, LBR, LCAT, LDB1, LDB3, LDHA, LDHC, LDLRAD1, LDLRAD2, LEPROT, LGALS8, LGMN, LHFPL4, LHFPL5, LHX3, LIFR, LIG3, LIN7B, LIN7C, LIPC, LMAN1, LMAN2, LMF2, LMNA, LMNB1, LMTK2, LOX, LPAR3, LRFN4, LRG1, LRIG3, LRP1, LRP2, LRP3, LRP5, LRPAP1, LRRC59, LRRFIP2, LRTM2, LSM4, LSR, LSS, LTBP3, LTBR, LYPD4, LYPLA2, LYZ, M6PR, MAD1L1, MAFK, MAGOH, MAGT1, MAL2, MALSU1, MAMDC4, MAN1A1, MAN2A1, MAN2B1, MANSC4, MAP3K11, MAPK11, MAPK1IP1L, MAPRE1, MARCKS, MARCKSL1, MARS2, MAT2A, MATN2, MATN4, MATR3, MAZ, MBD3, MBD6, MBNL3, MBTPS1, MC1R, MCFD2, MCL1, MCM2, MCM3, MCM4, MCM6, MCM7, MCOLN1, MDH1, MDH2, MDK, MDP1, ME1, MED13, MED19, MED28, MEGF8, MELK, MEP1A, MEPCE, MEPE, MESD, MESP2, MET, METAP1D, METAP2, METTL26, MEX3D, MFAP2, MFGE8, MFN2, MFSD11, MGAT1, MGAT2, MGST1, MGST2, MGST3, MIA, MIA3, MIB1, MICALL2, MIDN, MIIP, MINK1, MINPP1, MKI67, MKNK2, MKRN2, MLEC, MLF2, MLXIPL, MMD, MMP15, MMP23B, MNMIP1, MOGAT3, MOGS, MORF4L1, MORF4L2, MOV10, MPC1L, MPG, MPND, MRFAP1, MROH8, MRPL11, MRPL24, MRPS24, MRPS25, MRPS26, MSANTD1, MSI1, MSL1, MSMO1, MST1, MTA2, MTCH2, MTFR1L, MTNR1A, MTPN, MTSS2, MTTP, MUC13, MUS81, MVD, MVK, MX2, MXD3, MXI1, MXRA8, MYADM, MYBPHL, MYC, MYDGF, MYG1, MYH9, MYL12A, MYL12B, MYL6, MYLK2, MYO18A, MYO1A, MYOC, NAA50, NACA, NACA2, NACAD, NADK, NADSYN1, NAGLU, NAGS, NANOS1, NAP1L1, NAT9, NBL1, NCAPG, NCCRP1, NCF2, NCKAP5, NCKIPSD, NCLN, NCSTN, NDC1, NDEL1, NDUFA7, NDUFA9, NDUFAF3, NDUFAF8, NDUFB11, NDUFB7, NDUFB9, NDUFC2, NDUFC2-KCTD14, NDUFS5, NDUFV1, NDUFV2, NECTIN1, NECTIN2, NECTIN3, NEDD4, NEFH, NEK10, NEK11, NEK2, NEK9, NELFB, NEMP2, NES, NEURL2, NFE2L1, NFKB2, NFS1, NGDN, NHLH1, NHSL3, NID1, NINJ1, NIPSNAP1, NIPSNAP3B, NKX2-4, NLK, NLN, NLRP1, NMB, NME2, NME3, NME4, NOC2L, NODAL, NOL4, NOL4L, NOP2, NPB, NPC1, NPLOC4, NPM1, NR2C1, NR2E1, NR2F1, NR2F2, NR2F6, NR5A1, NRAS, NRCAM, NREP, NRN1L, NRP1, NSFL1C, NSL1, NT5E, NUBPL, NUCB1, NUCKS1, NUCLEOLIN, NUDT13, NUDT16, NUDT4, NUP107, NUP155, NUP205, NUP210, NUP210L, NUP54, NUS1, NXPH4, OAZ1, OBSL1, OCEL1, ODAD3, OGDH, OLFML3, OOEP, OPN1SW, OR1F1, ORM1, ORM2, OSBP, OSMR, OTUB1, OTUD5, P3H1, P4HA1, P4HB, PA2G4, PABPC1, PABPC1L, PABPC4, PABPN1, PACS1, PAH, PAICS, PAIP2, PAPLN, PAPOLG, PAQR6, PAQR9, PARD3B, PARP1, PATZ1, PBLD, PBXIP1, PC, PCBD1, PCBP1, PCBP2, PCDH11X, PCDHB16, PCDHB3, PCDHB5, PCDHGC5, PCGF3, PCMT1, PCNX3, PCOLCE2, PCSK9, PCYOX1, PCYOX1L, PCYT2, PDAP1, PDCD11, PDCD2L, PDCD6IP, PDCL, PDE8A, PDGFRL, PDIA3, PDIA4, PDIA6, PDK1, PEBP1, PEG10, PERP, PEX19, PEX5, PFAS, PFN1, PFN2, PFN3, PGA5, PGBD5, PGD, PGGHG, PGK1, PGM1, PGRMC1, PHACTR4, PHF14, PHGDH, PHKG1, PHLDA1, PHPT1, PHYKPL, PICALM, PIDD1, PIGO, PIGT, PIGV, PIH1D1, PIH1D2, PIK3C2G, PIKFYVE, PIM2, PIP5K1A, PITPNM1, PKDCC, PKM, PLA2G12A, PLAAT2, PLAAT3, PLBD2, PLCD4, PLD1, PLEC, PLEKHA5, PLEKHD1, PLEKHG2, PLIN4, PLK1, PLOD2, PLPPR2, PLS3, PLTP, PLXDC1, PLXNA1, PLXNB1, PLXNB2, PMF1-BGLAP, PMVK, PNKD, PNPLA2, PNPLA6, POC1A, PODNL1, PODXL, PODXL2, POFUT1, POFUT2, POLD4, POLE, POLG, POLR2B, POLR2E, POLR2L, POMT1, PON3, POU2F3, POU4F1, POU5F2, PP2D1, PPDPF, PPIA, PPIB, PPM1H, PPOX, PPP1CA, PPP1CC, PPP1R27, PPP2R1B, PPP3CC, PPP3R1, PPP4C, PPP6R1, PPP6R2, PPP6R3, PPT1, PQBP1, PRAM1, PRC1, PRCP, PRDX1, PRDX2, PRDX3, PRDX4, PRDX6, PRELID3A, PRG4, PRKAG1, PRKAR1A, PRKCG, PRKD2, PRKDC, PRLR, PRMT2IP, PROCA1, PROM1, PROS1, PROX1, PRPF19, PRPF38B, PRPF40A, PRR12, PRR5, PRR7, PRRC2B, PRRC2C, PRRT2, PSAP, PSAT1, PSENEN, PSMA3, PSMA4, PSMA7, PSMB1, PSMB2, PSMB4, PSMC3, PSMD13, PSMD2, PSMD3, PSMD4, PSMD7, PSME4, PSMG4, PSTPIP2, PTBP1, PTBP2, PTDSS1, PTGER1, PTMA, PTMS, PTP4A1, PTP4A2, PTPA, PTPN23, PTPN3, PTPRCAP, PTPRF, PTPRO, PTPRS, PTRH2, PTTG1IP, PUM1, PUM2, PUS1, PYGB, PYGM, QKI, QPRT, QRICH1, QSOX1, QTRT1, R3HDM2, RAB10, RAB11A, RAB12, RAB14, RAB1B, RAB24, RAB3D, RAB40B, RAB5B, RAB5IF, RAB8A, RABAC1, RABGAP1, RAC1, RACK1, RAD23A, RAD23B, RAD54L, RAD9A, RAF1, RAN, RANBP1, RAP1B, RAPGEFL1, RAPH1, RASSF2, RAVER1, RBCK1, RBM14, RBM14-RBM4, RBM15B, RBM3, RBM39, RBM4, RBM4B, RBM5, RBP4, RBPMS, RCC1, RCE1, RCN2, RCN3, RDH11, RDX, REEP4, RELB, RELN, RENBP, REPIN1, RER1, RETREG2, REX1BD, RFC1, RFFL, RHBDL1, RHOBTB2, RHOC, RIDA, RLBP1, RMC1, RNASE12, RNASEK, RNF103, RNF112, RNF113A, RNF187, RNF208, RNF223, RNF225, RNF24, RNF31, RNF38, RNF44, RPL11, RPL12, RPL13, RPL13A, RPL14, RPL15, RPL19, RPL23, RPL26, RPL26L1, RPL27, RPL28, RPL29, RPL30, RPL31, RPL32, RPL34, RPL35, RPL35A, RPL36, RPL36A, RPL36AL, RPL37, RPL37A, RPL38, RPL5, RPL6, RPL9, RPLP0, RPLP1, RPLP2, RPN1, RPN2, RPRD1B, RPS10, RPS11, RPS12, RPS13, RPS14, RPS15, RPS15A, RPS16, RPS19, RPS20, RPS21, RPS23, RPS24, RPS27, RPS27L, RPS29, RPS3, RPS4X, RPS5, RPS6, RPS6KB2, RPS7, RPS8, RPSA, RRBP1, RRM1, RRP12, RSKR, RSPH6A, RTN3, RTN4, RTN4RL2, RUMY4, RUNX1T1, RUSC1, RUVBL2, RXRA, S100A10, S100A13, S100PBP, SAA4, SACK1E, SAE1, SAMD1, SAMD14, SAP25, SAPCD2, SARAF, SARDH, SATB1, SBF1, SC5D, SCAF1, SCAP, SCARB1, SCD, SCD5, SCFD1, SCGB3A1, SCRN1, SCYL1, SDC1, SDC2, SDC4, SDCBP, SDF4, SDS, SEBOX, SEC13, SEC23A, SEC23B, SEC31B, SEC61A1, SEC61G, SELENOF, SELENOH, SELENOM, SELENOO, SELENOP, SELENOS, SEM1, SEMA4G, SEMA6A, SEMA6B, SENP8, SERAC1, SERBP1, SERF2, SERINC1, SERINC2, SERINC3, SERPINA1, SERPINA5, SERPINC1, SERPIND1, SERPINF1, SERPING1, SERPINH1, SET, SETD2, SETD5, SETMAR, SEZ6L2, SF1, SF3A3, SF3B1, SF3B6, SFPQ, SFXN4, SGCE, SGK1, SGO1, SGSH, SGSM3, SH2D4B, SH2D5, SH3BGR, SH3BP5L, SH3D19, SHC2, SHF, SHISA5, SHMT2, SIGMAR1, SIK3, SIPA1, SIRT6, SIRT7, SIVA1, SIX5, SKI, SKP1, SKP2, SLC12A2, SLC13A5, SLC17A5, SLC17A9, SLC18B1, SLC19A1, SLC19A2, SLC19A3, SLC1A5, SLC20A1, SLC22A9, SLC25A1, SLC25A17, SLC25A18, SLC25A19, SLC25A51, SLC26A1, SLC26A5, SLC26A6, SLC29A1, SLC29A2, SLC29A4, SLC2A8, SLC30A10, SLC35A2, SLC35F5, SLC35H1, SLC38A1, SLC38A10, SLC38A2, SLC38A3, SLC39A10, SLC39A13, SLC39A5, SLC39A6, SLC3A2, SLC43A1, SLC45A3, SLC45A4, SLC47A1, SLC4A2, SLC60A2, SLC66A1, SLC68A1, SLC6A1, SLC6A11, SLC6A13, SLC6A4, SLC6A6, SLC6A8, SLC71A2, SLC75A1, SLC7A10, SLC7A2, SLC7A3, SLC7A5, SLCO2B1, SLIT2, SLTM, SMAD1, SMAD6, SMAD9, SMARCA1, SMARCA4, SMARCC2, SMARCD2, SMC1A, SMG5, SMG8, SMLR1, SMOC1, SMU1, SMYD3, SNAP47, SNAPC5, SNAPIN, SND1, SNRNP200, SNRNP27, SNRNP48, SNRNP70, SNRPB, SNRPD2, SNRPE, SNRPF, SNRPG, SNU13, SNX14, SNX22, SNX5, SNX9, SOD1, SORBS1, SORBS3, SORL1, SORT1, SOX12, SOX15, SOX17, SOX4, SOX9, SP9, SPAG4, SPAG5, SPAG9, SPATA1, SPATA13, SPATA2L, SPATA31G1, SPATA33, SPG7, SPHK2, SPIB, SPINK1, SPIRE2, SPNS1, SPON2, SPPL2A, SPPL2B, SPSB2, SPTAN1, SPTBN1, SPTBN2, SPTSSA, SQLE, SREBF1, SRP72, SRP9, SRPRA, SRPRB, SRRM1, SRRM5, SRRT, SRSF1, SRSF11, SRSF2, SRSF3, SRSF6, SRSF7, SRSF9, SS18L1, SSB, SSC5D, SSNA1, SSR1, SSR2, SSR3, ST14, ST3GAL6, ST6GAL1, ST6GALNAC5, STAU1, STC2, STIP1, STMN1, STMP1, STOM, STOML2, STPG4, STRADA, STRIP1, STT3A, STT3B, STX10, STXBP2, SUB1, SUCLG1, SUGP2, SULT2A1, SUMF2, SUN2, SUPT5H, SUPT6H, SUSD2, SUZ12, SYCP3, SYMPK, SYNC, SYNCRIP, SYNGR2, SYPL1, SYVN1, TACC1, TACC3, TACO1, TAF10, TAF1C, TAF4, TAF9B, TAMALIN, TANGO6, TAOK1, TARDBP, TAX1BP3, TBC1D10A, TBC1D16, TBC1D20, TBC1D28, TBC1D5, TBCA, TBKBP1, TBL2, TBR1, TBX6, TCAF1, TCAP, TCEA2, TCF25, TCF7L2, TCIRG1, TCOF1, TDRP, TECR, TELO2, TENM3, TF, TFE3, TFF3, TFG, TFRC, TGFBI, TGFBR2, TGFBR3L, TGIF1, TGOLN2, THAP11, THBS1, THBS4, THOC5, THRSP, TIAL1, TIMM13, TIMM17A, TIMM44, TIMP3, TIRAP, TJP2, TKFC, TKT, TLE2, TLE3, TLE5, TLK1, TLL2, TLNRD1, TM4SF4, TM7SF2, TM9SF1, TM9SF2, TM9SF3, TM9SF4, TMBIM6, TMC6, TMED2, TMED3, TMED4, TMED5, TMED7-TICAM2, TMED9, TMEM106C, TMEM120A, TMEM127, TMEM129, TMEM132A, TMEM141, TMEM160, TMEM161A, TMEM165, TMEM17, TMEM184B, TMEM191B, TMEM214, TMEM216, TMEM230, TMEM245, TMEM248, TMEM259, TMEM265, TMEM39A, TMEM39B, TMEM43, TMEM50A, TMEM59, TMEM89, TMEM9, TMEM97, TMPPE, TMSB10, TMT1A, TMUB1, TMX2, TMX3, TNFRSF25, TNFRSF4, TNFRSF6B, TNFSF14, TNIP1, TNKS, TNPO3, TNRC18, TNS2, TNS3, TOB1, TOMM40, TOMM5, TOMM6, TOMM7, TOP2A, TOP2B, TOPORS, TOR1A, TOR1AIP2, TP53, TP53I13, TPI1, TPM2, TPP1, TPRG1L, TPT1, TPX2, TRA2B, TRABD, TRAF1, TRAM1, TRAPPC2L, TRAPPC3, TREX1, TRIM28, TRIM41, TRIM5, TRIM55, TRIM65, TRIM71, TRIP10, TRIR, TRMT112, TRNAU1AP, TRPC4AP, TSACC, TSKU, TSPAN13, TSPAN3, TSPAN6, TSPAN9, TSPO, TSSC4, TST, TTC23L, TTC3, TTLL3, TTR, TTYH3, TUBA1B, TUBA1C, TUBA3E, TUBB3, TUBB4A, TUBB4B, TUBB6, TUBG2, TUFT1, TXN, TXNDC5, TXNRD1, TYK2, TYRO3, TYW3, U2AF2, UACA, UAP1L1, UBA52, UBAP2L, UBB, UBC, UBE2C, UBE2D3, UBE2K, UBE3A, UBE3C, UBL5, UBOX5, UBP1, UBR4, UBR5, UBXN4, UCHL1, UCK1, UCP1, UGGT1, ULK3, UNC119, UNC13D, UNC50, UNC93B1, UNG, UPF1, UPK1A, UPK3BL1, UQCC6, UQCR10, UQCRB, UQCRH, UQCRHL, UROD, USF2, USF3, USH1C, USP14, USP19, USP22, USP34, UVSSA, VAPA, VAT1, VAV3, VCP, VEGFB, VHLL, VMP1, VNN2, VPS16, VPS28, VPS35, VTI1B, VTN, VWA1, VWCE, WAPL, WBP1, WBP4, WDR13, WDR18, WDR26, WDR27, WDR3, WDR45B, WDR6, WDR72, WDR74, WDR77, WDR83, WEE1, WNK1, WSB1, XAB2, XBP1, XPO1, XPO6, XRCC5, XRCC6, XRN2, YARS2, YBX1, YDJC, YEATS4, YIF1A, YIPF2, YJEFN3, YME1L1, YPEL1, YWHAZ, YY1, ZBTB11, ZBTB18, ZBTB20, ZBTB7B, ZC2HC1A, ZC3H10, ZC3H18, ZC3H4, ZCCHC3, ZCCHC7, ZDHHC20, ZDHHC24, ZDHHC5, ZDHHC8, ZFAND2B, ZFAND3, ZFAND5, ZFP36L1, ZFP36L2, ZFP64, ZFTA, ZFYVE27, ZIC4, ZMIZ2, ZMPSTE24, ZMYM4, ZNF124, ZNF133, ZNF296, ZNF316, ZNF337, ZNF384, ZNF385A, ZNF444, ZNF492, ZNF519, ZNF557, ZNF579, ZNF580, ZNF655, ZNF692, ZNF703, ZNF782, ZNF784, ZNHIT1, ZNRF1, ZRANB1, ZZZ3

Column: NIHMS1527720-supplement-Sup_Table_3.xlsx-ER-ChIRP_Overlap-ER_annotated_genes
Caption: compared to the fraction of ER-localized proteins expressed in Huh7.5.1 cells (421/18199, Methods and **Supplementary Table 3**)
Genes (595): A1CF, ABCB6, ABCG1, ACER1, ACER3, ACSL1, ACSL3, ACSL4, ACSL5, ACSL6, AGR2, AGR3, AGTRAP, AHSA1, AIMP1, ALG1, ALG11, ALG12, ALG13, ALG14, ALG3, ALG5, ALG6, ALG8, ALG9, AMFR, ANO5, ANO7, APEX1, APH1A, APOO, ARL6IP5, ARSI, ARV1, ASPH, ASPNAT, ATF6, ATF6B, ATG9A, ATP7A, AUP1, AWAT1, AWAT2, AZIN2, BACE1, BACE2, BCAP29, BCAP31, BCL2, BECN1, BET1, BFAR, BNIP1, BOK, BRSK2, BSCL2, C3orf52, CALR, CALR3, CALU, CANT1, CASP4, CAVIN1, CBLN3, CD1D, CDIPT, CDS1, CEMIP, CEPT1, CERKL, CERS1, CERS2, CERS4, CERS5, CERS6, CFTR, CH25H, CHERP, CHODL, CHP1, CIDEC, CISD2, CKAP4, CLCC1, CLCN4, CLGN, CLN6, CLN8, CLSTN1, CLSTN2, CLSTN3, CNBP, CNIH1, CNIH2, CNIH4, CNPY2, CNPY3, COPB1, COPZ2, CPEB4, CPT1C, CREB3, CSPG5, CYB5A, CYTH3, DAD1, DDHD2, DDOST, DEGS1, DEGS2, DERL1, DERL2, DERL3, DGAT1, DGAT2, DHCR7, DHDDS, DHRS9, DISP3, DLG1, DMPK, DOLK, DPM1, DPM2, DPM3, DRD1, DUS2, EBP, EBPL, ECPAS, EDEM1, EDEM2, EDEM3, EGFR, EI24, EOGT, EPM2A, ERAP1, ERAP2, ERG28, ERMP1, ERN1, ERN2, ERO1A, ERO1B, ERP27, ERP29, ERP44, ESYT1, ESYT2, ESYT3, EVA1A, EXT1, EXT2, EXTL1, EXTL2, EXTL3, FA2H, FADS1, FADS2, FADS3, FAF2, FATE1, FBXO2, FCRLB, FGD5, FGFR3, FGFR4, FIBIN, FITM1, FITM2, FKBP2, FKBP7, FKBP9, FKRP, FLRT1, FLRT2, FLRT3, FLT3, FMO1, FMO2, FMO3, FMO4, FMO5, FOS, G6PC1, G6PC2, G6PC3, GANAB, GBA2, GBF1, GET1, GHDC, GIGYF2, GNB1, GPAA1, GPAT3, GPAT4, GPER1, GPR37, GPR85, GPSM1, GPT, GRIA1, GRIA2, GRIP1, GRM6, GSG1, GUCY2C, HACD1, HACD2, HACD3, HACD4, HACE1, HADHB, HAP1, HAX1, HEY2, HHAT, HHATL, HLA-DPA1, HLA-DPB1, HLA-DQB2, HLA-DRB3, HLA-DRB4, HLA-DRB5, HM13, HMGB1, HMOX1, HMOX2, HNRNPR, HPS6, HSPA5, HYOU1, ICMT, IFIT2, IKBIP, ILDR2, IRAG2, ITPR1, ITPR2, ITPR3, JAGN1, JKAMP, JPH1, JPH2, JPH3, JPH4, KCNA1, KCNA2, KCNIP3, KCNK2, KCNQ1, KCNRG, KDELR3, KDSR, KLK6, KSR1, KTN1, LAMP5, LCTL, LDAH, LITAF, LMAN1, LMAN2, LMF1, LMF2, LOC102724197, LPIN1, LPIN2, LRAT, LRBA, LRIT1, LRIT3, LRP5, LRP6, LRRK2, LSG1, LTC4S, MAGT1, MAPK8IP1, MCFD2, MESD, MEST, MGST1, MGST2, MGST3, MIA2, MIA3, MLC1, MLEC, MMGT1, MMP27, MOGS, MOXD1, MPPE1, MRAP, MRAP2, MSMO1, MSRB3, MTDH, MTOR, MTTP, MX1, MYDGF, MYOC, MYRF, MZB1, NAT8, NBAS, NCEH1, NCK1, NCK2, NCLN, NLRP3, NOMO2, NOX4, NOX5, NPC2, NPLOC4, NR3C2, NRROS, NSDHL, NT5C3A, NUCB2, OAS1, OAS2, OLFM1, OS9, OSBP, OST4, OSTC, OTOF, P3H1, P3H2, P3H3, P4HA1, P4HA2, P4HA3, P4HB, P4HTM, PACS2, PANX1, PCSK6, PCSK9, PDCD6, PDE9A, PDIA2, PDIA3, PDIA4, PDIA5, PDIA6, PDILT, PDZD2, PEF1, PEMT, PEX16, PGAP1, PGAP2, PGAP3, PI4KB, PIGA, PIGB, PIGC, PIGF, PIGG, PIGK, PIGL, PIGM, PIGN, PIGO, PIGS, PIGT, PIGU, PIGV, PIGW, PIGX, PIGY, PIGZ, PJA2, PKD2, PLCD4, PLD1, PLD3, PLIN1, PLOD1, PLOD2, PLOD3, PLPP7, PMEL, PML, POGLUT2, POMP, POMT1, POMT2, PORCN, PPIB, PRCD, PREB, PRG4, PRKN, PROC, PROM1, PRSS50, PSENEN, PSMF1, PSMG1, PSTPIP1, PTGDS, PTGFRN, PTGIS, PTPN2, RAB10, RAB1A, RAB21, RAB2A, RAB2B, RAB6B, RAB9A, RCE1, RCN1, RCN2, RCN3, RDH10, RDH11, RDH16, RDH5, REEP1, REEP3, REEP4, REEP5, REEP6, RHEB, RIC3, RINT1, RNF13, RNF26, RNF43, RNF5, RPE65, RPN1, RPN2, RRBP1, RSAD2, RTN1, RTN2, RTN3, RTN4, RYR3, SACM1L, SAMD8, SAR1A, SAR1B, SARAF, SC5D, SCAP, SCD5, SCFD1, SCN3A, SCYL1, SDR16C5, SEC13, SEC62, SEC63, SELENOK, SELENOM, SELENON, SELENOS, SELENOT, SERP1, SERP2, SERPINA1, SET, SGK1, SGPL1, SGPP1, SGPP2, SIL1, SLC17A3, SLC18A1, SLC26A3, SLC33A1, SLC37A3, SLC37A4, SLC51A, SOAT1, SOAT2, SPAST, SPCS1, SPCS2, SPCS3, SPPL3, SRP72, SRPK1, SRPRA, SRPRB, STAU1, STAU2, STBD1, STIM1, STIM2, STING1, STS, STT3A, STT3B, STX17, STX18, STX5, SUCO, SULF1, SULF2, SULT2B1, SUMF1, SUMF2, SURF4, SVIP, SYNCRIP, SYNE3, SYVN1, TAP1, TAP2, TAPBP, TBXAS1, TCL1A, TECR, TECRL, TENM2, TERT, TFG, TFPI, THBS4, TLR3, TLR7, TLR9, TMC6, TMC8, TMCC1, TMCC2, TMCO1, TMED1, TMED2, TMED3, TMED4, TMED5, TMED6, TMED7, TMED9, TMEM259, TMEM67, TMTC3, TMX1, TMX3, TOR1A, TOR1B, TOR2A, TOR3A, TP53, TPTE2, TRAM1, TREX1, TRIQK, TRPM4, TRPM8, TSPO2, TUSC3, TXNRD3, UBAC2, UBXN4, UBXN8, UCHL1, UFL1, UFSP2, UPK3A, USE1, UVRAG, VAC14, VAMP7, VAPA, VAPB, VMA21, VMP1, VRK2, WASF3, WFS1, WHAMM, WLS, XBP1, XYLT1, XYLT2, YIF1A, YIPF5, YIPF7, ZMPSTE24, ZNRF4, ZW10

Column: NIHMS1527720-supplement-Sup_Table_3.xlsx-ER-ChIRP_Overlap-DENV_ZIKV_vs_ER
Caption: compared to the fraction of ER-localized proteins expressed in Huh7.5.1 cells (421/18199, Methods and **Supplementary Table 3**)
Genes (31): A1CF, ACSL3, ACSL4, CKAP4, DHCR7, ESYT1, FADS2, GANAB, GIGYF2, HACD3, HMGB1, KTN1, MAGT1, MTTP, PDIA3, PDIA4, PDIA6, PPIB, RAB1A, RPN1, RPN2, RRBP1, SCFD1, SEC63, SRP72, STAU1, STT3A, STT3B, SURF4, SYNCRIP, TRAM1

Column: NIHMS1527720-supplement-Sup_Table_3.xlsx-ER-ChIRP_Overlap-RV_vs_ER
Caption: compared to the fraction of ER-localized proteins expressed in Huh7.5.1 cells (421/18199, Methods and **Supplementary Table 3**)
Genes (5): APEX1, CHERP, HMGB1, PDCD6, SYNCRIP
